Paper: PMC12248934
Gene lists read by software from the paper's tables and supplementary files (Rummagene). Names were converted to human gene symbols, whatever the organism studied; row order is not kept.

Column: cells-14-01007.nxml-Table_8-Gene
Genes (15): ANXA5, APOE, BDNF, BEST1, CFH, DICER1, HIF1A, HMOX1, IL6, MTOR, SERPING1, SOD2, TIMP1, TIMP3, VEGFA
